Paper: PMC8923689
Source: Rummagene, which extracts columns of genes from supplementary tables. Genes are given as human symbols even where the study used another organism, and not in the table's order.

Column: jir-15-1811.nxml--Gene_symbol
Caption: 20 differentially expressed ARGs (Figure 2D), with 10 genes upregulated and 10 genes downregulated (**Table 4**)  Differentially Expressed ARGs of PeriodontitisGSE10334ARSABAG1BNIP3CXCR4DAPK1DNAJB9EGFRERN1FOSHSPB8IL24LAMP2NAMPTNCKAP1NFE2L2PRKCQPTK6RAB11ASERPINA1TP63
Genes (20): NFE2L2, IL24, CXCR4, DNAJB9, DAPK1, HSPB8, BAG1, TP63, FOS, NCKAP1, NAMPT, EGFR, SERPINA1, ARSA, BNIP3, RAB11A, ERN1, PRKCQ, LAMP2, PTK6
